Gene lists read by software from the paper's tables and supplementary files (Rummagene). Names were converted to human gene symbols, whatever the organism studied; row order is not kept.

Genes (9): C12orf57, C2, C3, C4A, C5, C6, C7, C9, PSMD1
Column: e-70-00o52.pdf-0-Unnamed_0

Paper: PMC3914091
